Paper: PMC8093581
Gene lists read by software from the paper's tables and supplementary files (Rummagene). Names were converted to human gene symbols, whatever the organism studied; row order is not kept.

Column: main.nxml--Formulation
Caption: As shown in **Table 3**  Summary of factors and responses under study (n = 3)Carbopol (% w/w)F9F5F2F8F6F7F3F4F1
Genes (7): F2, F7, F3, F9, F8, ATP5PF, F5
